Gene lists read by software from the paper's tables and supplementary files (Rummagene). Names were converted to human gene symbols, whatever the organism studied; row order is not kept.

Genes (24): ENPP4, ILKAP, INPP1, INPP4A, PDP1, PPM1F, PPP1CA, PPP1CB, PPP1CC, PPP1R10, PPP1R12A, PPP1R16B, PPP1R7, PPP1R8, PPP2CA, PPP2R1A, PPP2R1B, PPP2R2A, PPP2R5C, PPP2R5D, PPP4C, PPP6C, PTPA, SET
Column: BST-46-173.nxml--Gene
Caption: identify the presence of a large number of phosphatases enriched in these fractions [72,73] (**Table 1**)  List of protein phosphatases enriched at the NE detected by MudPIT analyses of NE from Peripheral Blood Mononuclear Cells (PBMCs), liver, and muscle cells isolated from either rat, mouse, or human (from [72,73])PPP1CAPPP1CBPPP1CCPPP1R7PPP1R8PPP1R10PPP1R12APPP1R16BPPP2CAPPP2R1APPP2R1BPPP2R2APPP2R5CPPP2R5DPPP2R4SETPPP4CPPP6CPPM1FINPP1INPP4APPM2CILKAPENPP4

Paper: PMC5818667
